Paper: PMC11799826
Gene lists read by software from the paper's tables and supplementary files (Rummagene). Names were converted to human gene symbols, whatever the organism studied; row order is not kept.

Column: PCMR-38-0.nxml-TABLE_1-Genes
Genes (8): CALB1, DDC, GPR143, RAB38, SLC6A4, TBXA2R, TYR, VIP

Column: PCMR-38-0.nxml-TABLE_2-Genes
Genes (64): ACOX2, AMIGO3, APBA2, ATP6V1C2, CALB1, CD99L2, CDH18, CDK15, CPE, DDC, EMILIN3, FOXD3, FZD4, GDPD4, GFOD2, GJA5, GNG2, GPER1, GPR143, HOXA9, IFITM10, IGSF11, IREB2, KCND2, KIT, KLHL32, MC1R, MESD, MFSD12, MLANA, MTMR2, MYOM1, NEURL1, PAPSS1, PLPPR1, PMEL, PMS1, PSD2, PTPRT, QPCT, RAB38, RAB3C, RAPGEF4, RASL10B, RASSF2, RETSAT, RPS6KA2, RTN1, SEMA6D, SLC45A2, SLC6A17, SLC6A4, SNAP25, SOSTDC1, SOX10, STAC2, SYBU, SYNGR3, TAC3, TBXA2R, TSPAN10, TYR, VAT1L, VSTM2L

Column: PCMR-38-0-s001.docx-3-
Genes (22): CALB1, CDK15, DDC, FOSB, GPR143, MFSD12, MLANA, PMEL, RAB38, RAB3C, RASL10B, SERPINE3, SLC45A2, SLC6A4, STK32A, SYNGR3, TBXA2R, TYR, TYRP1, TYW2, VAT1L, VSTM2L

Column: PCMR-38-0-s001.docx-4-
Genes (18): CALB1, CDK15, DDC, FOSB, GPR143, MFSD12, MLANA, PMEL, RAB38, RASL10B, SLC45A2, SLC6A4, SORCS2, SYNGR3, TYR, TYRP1, TYW2, VAT1L

Column: PCMR-38-0-s001.docx-6-
Genes (30): AGRP, ASIP, CALB1, CPE, DCT, DDC, GPR143, KIT, MC1R, MFSD12, MITF, MLANA, OCA2, PCSK2, PMEL, POMC, RAB38, RAB3C, RASL10B, SLC45A2, SLC6A4, SLC7A11, SOX10, SYNGR3, TBXA2R, TYR, TYRP1, VAT1L, VIP, VSTM2L
